Paper: PMC6501375
Source: Rummagene, which extracts columns of genes from supplementary tables. Genes are given as human symbols even where the study used another organism, and not in the table's order.

Column: 12931_2019_1048_MOESM2_ESM.docx-0-GENE_NAME
Caption: genes that were significantly differentially expressed after CUL4A overexpression (Fig. 7a and Additional file **2**)  Table S1. List of genes significantly differentially expressed after CUL4A overexpression in HSAEpiC (fold change ≥5). (DOCX 20 kb)
Genes (206): NLRP1 BRF1 MCHR1 CCNL1 CFHR1 GNB5 SOX9 SPRING1 ZCWPW1 BAG1 AFF2 VAMP4 TNFSF14 NCR3 LAMA5 CD36 CAPN10 DGKZ SLC9D1 GADD45A SGK2 CREB1 CMTM2 ARL4D CEACAM6 ARR3 ERO1A CST7 GATA1 JUN POF1B IRF6 CLEC2B GDAP1L1 LEMD1 AKAP9 CEBPG CCK HNF1B LIME1 GBE1 AKTIP CSTA PLA2G1B CRHR2 RRM2B GSTM3 TES RND2 VCF1 STC2 GDF15 SLC9A1 CBX4 TNFRSF10C HABP4 NUBP2 HSPA1A MT2A NAPSA PRDM16 NSG1 APOC2 KIAA2013 PHLDA3 VWA5A FABP7 ITPK1 RSAD2 QPCTL RHCE PAX6 POU2F2 ZNF649 IRF4 HEY2 CD160 LILRB3 HDAC6 SLC31A1 CDC42EP1 RAB24 RIMBP2 SOX10 FAM181A PPP1R14C TCN1 ELAVL3 CLDN10 BEST1 TENT5A STAC3 GPRC5C H2AC6 H2AC25 S100A2 CLIC3 CCND2 IFI44L DIRAS3 AZGP1 TNS4 IFI27 IGFBP5 MXD4 IGFBP3 PDLIM4 SPTB CEACAM1 KCNJ15 INVS VIL1 BACE1 MYCL TRMT61A GRK5 TCEA2 ARMCX2 SFTPC SEZ6L2 ESR2 H1-2 LST1 SRPK3 MAT1A RCAN3 LTF SYT15 PPP1R15A SMPD3 PFKFB3 PDE6B METTL18 CSN3 ARHGAP35 PBLD ZNF136 NTRK3 HLA-DOA MLXIPL GDE1 GNB1L SLC17A3 MARK4 KIF9 MXI1 CD14 NRP2 RAX2 KRTAP19-2 H4C8 HLA-DMA PKD1L2 ITGB3 TTYH1 TMEM59L ATP6V1E2 CALM2 SLC12A4 C1orf94 CREB3L1 DNAAF2 SEC11C RNF187 SESN2 IL2RG CD38 YPEL5 SOD3 FOS HMOX1 H4C9 KHDC1 ACP3 RAB39B AICDA NDST1 GPSM3 HERPUD1 PEX26 CCNI DPPA2 SPP1 FST MAMDC2 NFYB NFKBIB SNAI2 IFITM1 SAR1B H2BC5 MEX3D DRD2 ALPG PARM1 LILRB1 MEGF10 BNIP3L WWOX THPO FTH1 MRGPRF HILPDA ANGPTL2 TNFSF15 SNCAIP
